Source: Rummagene, which extracts columns of genes from supplementary tables. Genes are given as human symbols even where the study used another organism, and not in the table's order.

Genes (680): EGF, MPL, IL6, DDX1, HOXD1, STK11, PWWP2A, PTPN1, CTNNA2, FANCE, DDX10, CLTCL1, BMP5, CA1, CDX2, POT1, CEP89, TRIM33, TH, TBL1X, NCOR2, KDM5A, MAP2K2, LZTR1, CD28, RAP1GDS1, PTCH1, BCL11B, ELF3, MLLT3, STAG1, LYL1, DCC, NTHL1, CUL3, AIP, BIRC3, CDK6, CTNND1, IRF4, EZH2, EPS15, AR, COA1, EZR, LAT, SND1, SBDS, DNAJB1, KTN1, LRP1, IL21R, RECQL4, RP1, SS18L1, ESR1, FLT4, MN1, PALB2, ZMYM3, SALL4, MSH2, CANT1, TNFRSF14, STAT5B, PTPRC, LCP1, RANBP2, TLX1, TFE3, MLLT10, CSMD3, GC, TAF1, FUS, DNM2, RGPD3, PPM1D, COL1A1, FLCN, ECT2L, GPHN, FIP1L1, FOXP1, KAT6B, CSF1R, TET2, TK1, PIK3CB, FAT4, NUP98, NUTM2B, CHST11, MAML2, IRS4, CYP2C8, NIN, EXT1, EWSR1, LMO1, RLF, SMARCA4, TNFAIP3, FGFR1, JAK3, KAT6A, FBL, MSH6, CBLC, MAF, AK1, CCR7, TAF15, MAFB, ACKR3, WWTR1, BRCA1, CYLD, PPFIBP1, PBRM1, TRIM24, ARC, MED12, RHOA, GATA3, ZNF479, CNTNAP2, PDE4DIP, HOXD11, SLC34A2, NUP214, COL2A1, WWP2, FANCC, AMT, GNA11, TBXT, JAK2, CDK12, HLF, TAT, BUB1B, CCDC6, CCND1, MYC, BRAF, ARHGAP26, LMNA, GOLGA5, CP, DICER1, PRPF4, GAS7, NFIB, DROSHA, PML, USP8, RIN2, HOXC13, CDKN2A, OLIG2, SMC1A, RALGDS, SPECC1, TRRAP, ARID2, LARP4, KDM6A, PTPN6, ERC1, CBFA2T3, KAT7, WRN, SRGAP3, DDX5, TCF12, MYH11, EBP, FAM47C, ERCC4, HEY1, NONO, RPN1, TP53, MSI2, LIFR, WT1, TFRC, BAP1, TRIM2, ZNF384, ARNT, SI, PSD, FANCA, PTK6, ETNK1, TCF3, CLIP1, SUZ12, HIC2, SF3B1, TCP1, SMARCD1, EED, RARA, CHST1, WNK2, ANK1, KNSTRN, GNAQ, CCNB1, NBN, CDH10, KIF5B, CNTRL, PPP2R1A, CDH1, MTCP1, F5, CUX1, SLC45A3, MUC1, CARD11, MYCN, CNBD1, PRKAR1A, PDGFRA, C6, CD2, TNN, ASXL1, SFPQ, TEC, PDGFRB, ACSL6, ID1, TRIM3, RPL5, ERCC3, NCKIPSD, CDH11, A1CF, HIP1, ROBO2, DGCR8, KDR, SMAD3, MDM4, BCR, TGFBR2, CTNNB1, FEN1, TET1, KLF6, SRC, DCAF12L2, SDHA, AMER1, IL21, PRDM2, NR4A3, POLQ, PTEN, FOXA1, CASP8, FOXO3, BUB1, ABL2, ZBTB1, KEAP1, SGK1, RAD21, POU5F1, AK2, GRIN2A, WDCP, ABL1, MEN1, CHD7, ROS1, TSC1, IKZF1, DDX6, ZBTB16, PCM1, CRLF2, TCF7L2, PTPRK, F2, RNF43, ASXL2, EPHA7, CBL, BTG1, AKT1, GNAS, CRNKL1, ELL, EXT2, THRAP3, TCL1A, ERBB4, FGFR2, NCOA4, STRN, KLK2, C5, ERBB2, ERCC5, FIBP, PRKCB, TCEA1, RB1, EPAS1, NRG1, SETD2, RBM15, MUC16, RNF213, ZNRF3, FBXO11, NCOA2, LARP4B, SS18, FOXO1, TSHR, BRCA2, LCK, PER1, FST, KL, TNK1, ETV1, BCLAF1, TFEB, MYH1, STIL, TPR, MYOD1, TSC2, STAT3, RD3, PIM1, SDHB, NUMA1, MTOR, FLNA, TERT, PC, CA4, SP1, HNF1A, AKAP9, HSP90AB1, MTA1, PAX8, MYO5A, DNMT3A, AFF1, MRTFA, ATP2B3, MECOM, POLG, ZNF429, PRDM1, PIK3CA, FOXO4, PIK3R1, FOXL2, FANCG, MAP2, CIC, FGFR4, NOTCH1, TLX3, CER1, ECT2, SRSF3, TMPRSS2, POLD1, CHD2, KIAA1549, EPHA3, CREB3L1, NBEA, FAT3, MITF, HOOK3, MMUT, HSP90AA1, PMS2, TBP, MAP3K1, ZCCHC8, TRIM27, BRD3, DCTN1, CTCF, NTRK3, FNBP1, BCL2, BLM, FBLN2, OTC, USP6, FUBP1, DEK, RCC2, SPEN, CSF3R, LPP, RUNX1T1, GRM3, CEP43, ARID1B, SH3GL1, KIT, MYD88, AFF4, HRAS, MAP3K13, SPOP, NFATC2, FLI1, DCAF12, XPO1, PRKACA, MGA, FAT1, HOXA1, WAS, ZEB1, BCL6, EBF1, IL7R, FES, FCGR2B, HR, NUTM1, IL6ST, ATP1A1, FKBP9, ARHGAP5, SFRP4, IST1, NSD3, BTK, SYK, SMO, DAXX, APOB, CEBPA, SH2B3, MYB, MYH9, GATA2, ATM, STAT6, HIF1A, CD74, SHTN1, CDH17, ZNF331, CD27, LRP1B, PAX7, C7, PHF6, APC, LRIG3, RUNX1, ACVR2A, BRIP1, FCRL4, RGS7, RABEP1, KMT2C, BCL3, NSD1, STAG2, POLE, DCT, PRF1, ATRX, PAX5, MB21D2, MYCL, NFKBIE, GPC3, SMAD2, NSD2, NKX2-1, UBR5, JAK1, PLCG1, TENT5C, KCNJ5, BCL2L12, ATF1, EML4, TCF7, NOTCH2, LHFPL6, IKBKB, SEPTIN6, DDX3X, EGFR, NT5C, SMARCE1, NAB2, MLLT6, BARD1, BCL9L, HLA-A, PTPN11, CHEK2, CTNND2, ARID1A, AXIN1, DDB2, CACNA1D, CYSLTR2, SEPTIN5, FGFR3, PARG, HNRNPA2B1, NTRK1, TF, SP8, TOP1, AKT3, XPC, BCL11A, ITK, FLT3, NF1, MSN, CIITA, CREB3L2, AXIN2, CDKN2C, CARS1, PTPRT, HOXD13, SMARCB1, SOX2, CBLB, PDCD1, APOBEC3B, RBM10, PDGFB, PRPF40B, TFG, CREBBP, LASP1, TP63, MALT1, RECQL, NCOA1, GMPS, CAMTA1, EP300, COL3A1, ERCC2, LSM14A, ERBB3, VAV1, CDC7, MLLT1, ZFHX3, TAL1, PPARG, PTPRB, ZNF19, FANCD2, TG, ACVR1, CSF1, MED1, ATR, CD79B, P2RY8, SF1, SIRPA, CALR, EN1, FHIT, AFDN, LEF1, ITGAV, KLF4, ALK, FBXW7, RET, ETV4, SDHD, KDSR, KMT2A, KNL1, PDE4D, PRDM16, PABPC1, PRCC, NCOR1, BIRC6, AFF3, PF4, KMT2D, TNC, ASPSCR1, F7, MUTYH, PHOX2B, CDC73, FAH, CLP1, RSF1, IDH1, BCORL1, NUTM2A, REL, NFKB2, PSIP1, BCOR, F12, BCL9, CDK1, CNOT3, CD79A, SETBP1, PLAG1, AKT2, CR1, NF2, CHD4, CDK4, TBX3, ZRSR2, CRTC1, FAM135B, CREB1, FAS, RCE1, ARAF, ARHGEF1, RHO, MAP2K1, ARHGEF12, ELN, CLTC, PRRX1, WIF1, BRD4, CRTC3, PTPN13, ELF4, PICALM, PREX2, KDM5C, TRIP11, ETV5, DDR2, OXR1, ATIC, GLI1, C3, MUC4, RAF1, ZNF521, MET, ZNF3, SDHAF2, UBP1, TRAF7, FOXR1, FAM131B, CCR4, NFE2, SKI
Column: 41525_2021_229_MOESM2_ESM.xlsx-Supplementary_Data_1j-Unnamed_18
Caption: Table **1**  Supplementary Data 1

Genes (819): IST1, PWWP2A, PDGFB, CNOT3, CLIP1, OTC, HR, PTPRK, ELK4, AFF4, POLE, NSD3, PIK3CB, EPHA7, MNX1, WNK2, TPM3, FES, NFKBIE, STIL, CHD4, BCLAF1, SLC45A3, EXT2, CBFB, PDGFRA, BRAF, PCBP1, LRP1, HOOK3, TNK1, TAL1, CTNNA2, ATRX, MITF, RHOA, NONO, WWP2, SBDS, OLIG2, KDSR, LSM1, CCNC, MB, LMO1, SDHC, JAK2, TCF3, KIAA1549, TNFRSF14, FANCA, CSF3, SS18, BCL7A, PICALM, CEP89, H3-3B, IL7R, DRG1, BRIP1, TNN, CUX1, TNFAIP3, BRCA1, ASXL1, MSH2, PRPF40B, CR1, GRIN2A, HMGA2, CTNNB1, CYLD, CYSLTR2, TBL1XR1, PLCG1, FLT4, FOXP1, VTI1A, MAX, FUS, FAT3, CIC, STK11, BCORL1, CLTC, ZMYM3, LSM14A, CANT1, CDX2, SS18L1, KLK2, MN1, ARID1B, LCK, SMARCB1, TRRAP, ARNT, PRDM2, STAT3, RUNX1T1, SMARCE1, FANCF, NT5C, NUTM1, GPHN, AFF1, NFE2, ITK, CD274, EZR, PRKAR1A, EGFR, LAT, MDM4, FBXW7, ALB, PRDM1, MAF, PRKACA, DCD, UBR5, CD28, EPHA3, KLF6, SSX1, DDX6, MAP2K4, CD209, PSIP1, P2RY8, CCND1, PIERCE2, TLX3, PIM1, IDH1, MSN, AR, NSD2, HOXA9, PPP6C, ETNK1, CLTCL1, CCNB1IP1, TP53, XPO1, RECQL4, HSP90AB1, CDK1, EIF1AX, PBRM1, DUX4, NF2, PHOX2B, KIT, MSI2, RNF213, BMP5, MT2A, ASXL2, FOXL2, TLX1, CHIC2, CD79A, JAK1, ERCC3, SET, ARC, ERBB3, BCL9, EPS15, PTPN1, SETBP1, RNF43, CHD2, SH2B3, DDIT3, KEAP1, RGPD3, CSMD3, CDC6, AKAP9, MYH1, PAX7, ITGAV, TNFRSF17, FLI1, CTNND2, BUB1, DCT, HRAS, PTPN11, FHIT, HMGN2, CA4, TNC, TET1, DCAF12L2, IL21R, LHFPL6, TAL2, BCOR, HNRNPA2B1, FBL, BIRC3, CAMTA1, SFPQ, FAS, HOXA1, AMER1, DCAF12, NPM1, JAZF1, TOP1, RPL10, ATP1A1, ATM, ZRSR2, CCDC6, IK, CLP1, SDC4, ACVR1, CCNB1, UBP1, ELL, AFF3, ATP2B3, AFDN, ASPSCR1, AKT1, TBL1X, PBX1, ERG, CSF1R, CREBBP, MAP3K1, RDM1, ERCC4, ETV1, RNF2, MLLT3, MYC, FLCN, NBN, ESR1, APOBEC3B, AKT3, NCKIPSD, HOXD11, MECOM, TMPRSS2, CDC73, SEPTIN6, KMT2D, CDC7, RHOH, ARHGEF1, ECT2, SEPTIN9, CUL3, SH3GL1, ACSL3, DDX1, ETV4, FGFR1, SDHAF2, SRC, C3, H3C2, MET, GC, BCL3, KTN1, EPAS1, NUTM2B, GRM3, SDHD, ROBO2, PREX2, AXIN2, SP6, TBXT, CER1, MPL, MAPK1, IRF4, CALR, TG, LARP4, CDKN1A, AIP, PDGFRB, IKBKB, MUC1, PTK6, IL6ST, CRTC3, CDK12, NOTCH1, TERT, SFRP4, F3, ALDH2, NTRK3, RAD51B, SPECC1, DAXX, SMAD4, FAT1, EBP, CREB3L2, U2AF1, PLAG1, PPFIBP1, S100A7, NFE2L2, TF, IL21, F2, MALT1, ROS1, GATA2, BCL10, NAB2, HLF, COX6C, AK3, MYH9, EED, RP1, TAF1, KNSTRN, CDKN2A, LZTR1, SP1, CD79B, CD74, FUBP1, CDK4, RHO, ETV6, PCM1, ABL2, FAH, CREB1, ERCC2, RAC1, RAF1, SMAD2, DNMT3A, CREB3L1, BRD3, TBP, SRSF2, LMO2, ERBB4, FGFR4, FAM47C, C6, TPR, BRD4, SHTN1, LMNA, HEY1, PTPN13, ARHGEF12, APC, XPA, FANCE, EIF1, ACSL6, MAL, CCND3, SDHA, ELF3, ELN, CDH1, DDX10, IRS4, CBL, AKT2, FH, FAM131B, ZEB1, HOXD13, ANK1, PMS1, MUC4, QKI, NBEA, DGCR8, SIRPA, POT1, NUP98, A1CF, NRG1, GATA3, CD27, TEC, STAT6, C5, EXT1, MYB, OXR1, BCL11B, COL2A1, TGFBR2, BCL2, KDM5A, RIN2, C7, POLQ, FOXR1, ELF4, HIC2, ZNF19, PML, TSHR, IL2, DDX3X, RUNX1, JUN, PMS2, HNF1A, SMC1A, PPM1D, PTCH1, EIF3E, BIRC6, HIF1A, RANBP2, NT5C2, GATA1, NCOA1, PC, TFG, VAV1, MED1, CHST11, ABL1, KMT2A, POU5F1, TRIM33, CP, FGFR3, COL1A1, JAK3, CACNA1D, CRNKL1, SF1, FLNA, PIK3R1, CSF1, EIF4A2, THRA, PDE4D, CRTC1, LCP1, MAP2, CSF3R, TAT, WDCP, NFATC2, EZH2, CCNE1, MT3, CIITA, PRKCB, GOLGA5, ARHGAP26, GMPS, ATF1, CA2, PDCD1LG2, BCR, RBM10, DCTN1, SETD2, KAT7, HIP1, TCF7, KDR, SPOP, XPC, EWSR1, NUP214, HERPUD1, ZNF479, MLLT1, TCL1A, TCF7L2, BUB1B, PABPC1, KLF4, IL6, MYCL, RBM15, MLLT6, CDH10, LRIG3, PRRX1, MUTYH, NACA, DDR2, ZNF429, PALB2, REL, MTCP1, CXCR4, PAX8, POLD1, F12, CHCHD7, SF3B1, CHST1, CARD11, TRIM2, UTY, HLA-A, GOPC, COL3A1, MED12, NCOR1, CEP43, RLF, TRIM27, RMI2, CDKN1B, ID3, PRDM16, PTPRC, TENT5C, NCOR2, PTPRB, CYP2C8, B2M, FSTL3, FANCD2, ABI1, DCC, WT1, CBFA2T3, GNAQ, MTOR, CD2, LYL1, TNF, MEN1, TSC2, RB1, KRAS, SMARCA4, MYCN, ZNRF3, GAS7, WWTR1, SDHB, LPP, MRTFA, CNTNAP2, FNBP1, POU2AF1, SUZ12, TCEA1, DROSHA, STAT5B, SRSF3, YOD1, GPC3, LIF, FLT3, MLH1, LARP4B, TFPT, SI, ACVR2A, EML4, CCR7, TET2, AK2, BLM, RCC2, ZFHX3, TRIP11, LEF1, RPN1, FIBP, RAD51, RARA, MAP2K1, MYD88, USP8, FBLN2, ERBB2, PHF6, ZNF331, KDM6A, NCOA4, MYOD1, CREB3, SMO, ATIC, NUMA1, ERCC5, TFE3, RSF1, TRIM3, ARID2, SEPTIN5, RPL22, NOTCH2, GNAS, ARHGAP5, ZNF2, YWHAE, MYH11, FIP1L1, FOXO1, PF4, SLC34A2, PTPN6, PIK3CA, HOXA11, MUC16, PAX5, RNF4, PTEN, ETV5, RAP1GDS1, CCR4, ZBTB1, APOB, KL, SUFU, SALL4, STRN, FAM135B, LIFR, EP300, EN1, AMT, SOX2, VHL, CASP8, TPM4, IKZF1, AXIN1, SPEN, CBLC, BMPR1A, TBX3, LASP1, PER1, MLF1, FANCG, RALGDS, CDK6, MAML2, CARS1, ID2, PRPF4, ATR, BRCA2, SND1, KIF5B, MAP3K13, FOXA1, OMD, THRAP3, PAX3, FAT4, FST, NTRK1, IL7, BCL6, WAS, ZNF3, MMUT, HOXC11, DICER1, DEK, TRAF7, RGS7, KNL1, COA1, FKBP9, PDCD1, CS, NUTM2A, KDM5C, MLLT10, ACKR3, TSC1, GLI1, CBLB, ERC1, DNAJB1, RSPO2, NRAS, EBF1, WRN, BAP1, LRP1B, CDH17, NSD1, NR4A3, FCRL4, USP6, WIF1, RCE1, PRF1, PARG, ALK, ZBTB16, BCL9L, TAF15, RPL5, GNA11, FANCC, NFKB2, TMEM127, BTK, SSX4, FEN1, SRGAP3, KAT6B, IDH2, HSP90AA1, STAG2, BCL2L1, ARAF, RET, SMAD3, SMARCD1, CTCF, KAT6A, KMT2C, EGF, HOXC13, TFRC, NF1, ARID1A, MAFB, SGK1, FBXO11, PPP2R1A, F7, SKI, ISX, PDE4DIP, TK1, MB21D2, NCOA2, GK, PAFAH1B2, SP8, CCND2, TFEB, POLG, CD7, HMGA1, DDX5, DNM2, MLLT11, ZCCHC8, NIN, CDH11, CNBD1, TH, PPARG, ECT2L, TRIM24, NKX2-1, RSPO3, ZNF521, NTHL1, MDM2, FOXO4, CNTRL, F5, BARD1, CTNND1, ID1, RECQL, DDB2, TP63, PTPRT, STAG1, BCL11A, HOXD1, FOXO3, MTA1, BCL2L12, MAP2K2, KCNJ5, MGA, RAN, CA1, PSD, HOXA13, FCGR2B, TCF12, SYK, PDC, CHEK2, MYO5A, FGFR2, RAD21, ZNF384, AK1, NFIB, RD3, NDRG1, CHD7, CRLF2, MSH6, TCP1, PRCC, RABEP1
Column: 41525_2021_229_MOESM2_ESM.xlsx-Supplementary_Data_1k-Unnamed_3
Caption: Table **1**  Supplementary Data 1

Genes (790): STAT5B, LEF1, CRTC3, DDX1, LIF, F2, CSF1R, NF2, JAK2, AR, ANK1, LSM14A, CTNND2, ETV4, CTNNA2, TCP1, MLLT10, MED12, PIK3R1, ZNF3, BMPR1A, FOXR1, PPM1D, CDH10, PREX2, ATP1A1, WNK2, XPC, KL, RB1, SF3B1, FCRL4, ECT2, C7, SDHA, HNRNPA2B1, NSD3, PRDM16, RARA, IL6ST, CDH11, ERC1, GPC3, BAP1, F7, XPA, PSIP1, PML, TMPRSS2, WAS, BCL6, RBM10, VHL, HEY1, FOXO4, TRIM24, NFKBIE, RAF1, GLI1, CTNND1, MAML2, CD7, PLCG1, MAP2K2, ARHGEF12, RNF43, PWWP2A, LCK, TRRAP, SP8, PAX8, DAXX, RP1, MUC1, TRIM33, NRAS, PAX3, TEC, SUFU, CIC, FOXA1, HOXD13, FEN1, TAL1, GAS7, FBL, PAFAH1B2, WDCP, CARD11, CYP2C8, BCL2L1, ATIC, LAT, CYLD, ELF3, ZNRF3, ATRX, GMPS, IKZF1, SRGAP3, FBXO11, CCND2, MAP2K4, RBM15, PDGFRA, FUBP1, CSF3R, THRAP3, USP8, SHTN1, NOTCH2, SS18L1, FAM135B, IL6, PRPF40B, ZEB1, ATR, ITGAV, USP6, EN1, SET, CHD4, CDKN2C, ARNT, FES, BCL11A, PTEN, UTY, PIM1, CSF1, TRIM27, CUL3, FOXP1, CCNE1, ID2, ALK, ZNF479, RPL10, ACSL6, MECOM, HOXA1, TAL2, TCL1A, FBLN2, NTHL1, SP6, NACA, KEAP1, MRTFA, NFKB2, TCF7L2, FOXO3, BRCA1, UBR5, IL7R, PDGFRB, SEPTIN9, STK11, ELF4, LRP1B, KDM5A, MET, ZNF2, FANCA, CEP43, SRSF2, TFG, GNA11, AIP, DNMT3A, MYH9, TSHR, ZMYM3, MSH6, FAT4, NFE2L2, BCLAF1, MUC4, JAZF1, MAP3K1, TFPT, FGFR2, MNX1, DGCR8, FLI1, SMC1A, IST1, SYK, CCDC6, CREB3L1, MLLT3, NTRK3, IDH2, OLIG2, IL21, CLTC, CA4, NSD1, CREB1, CCND3, CRNKL1, TNN, MTOR, EGFR, SF1, CCND1, FGFR3, ETNK1, TBL1XR1, JUN, POU2AF1, NUP98, ERCC3, HIF1A, CLP1, EPAS1, MSH2, KAT6A, MDM4, PRF1, GOLGA5, SIRPA, SI, HERPUD1, IL21R, TET2, CDK6, PPFIBP1, SS18, LHFPL6, BCL10, AFF3, TET1, PRDM1, KIT, HOOK3, ABL2, SFPQ, QKI, LSM1, NFATC2, MPL, PBRM1, ZBTB1, PTPN11, DDIT3, IRS4, OXR1, TCEA1, CSMD3, PIK3CA, SMARCA4, GRIN2A, RMI2, C6, EWSR1, SSX1, P2RY8, GPHN, PTPN6, RABEP1, RSPO3, TNC, COL3A1, IDH1, LARP4B, TCF7, LRP1, POLE, ASXL1, DICER1, FIP1L1, CLTCL1, RD3, XPO1, A1CF, BIRC6, RECQL, MED1, DDB2, PAX5, CEBPA, FLNA, KIAA1549, RANBP2, PICALM, RAP1GDS1, NRG1, DDR2, ARID1B, CNTRL, GRM3, NUTM2B, ACKR3, CDKN1A, TRIP11, FLT3, NUMA1, SALL4, FOXL2, NAB2, CREB3L2, TPM4, CTNNB1, ACVR2A, WWTR1, TCF3, EPHA3, TSC1, SEPTIN5, POT1, DCAF12L2, NIN, ROS1, ERBB2, PRCC, CARS1, KLF6, CHD2, CDC7, PPP6C, TRIM2, SSX4, CER1, CDK12, H3C2, GK, ACVR1, BRCA2, NUP214, CREB3, TLX3, H3-3A, SDC4, CCR4, CD27, MYH11, PARG, HOXA13, RDM1, ISX, SMAD2, TNFRSF14, DDX10, MLF1, NCOR1, MAP3K13, SH3GL1, TAF15, RNF2, FGFR4, TRIM3, EBF1, FAM47C, KDSR, CIITA, PDGFB, LASP1, IKBKB, ZNF429, HLF, CNOT3, CRTC1, FST, FANCD2, CCNB1IP1, DCT, PDCD1, APC, SUZ12, PDCD1LG2, LMNA, ZRSR2, NCOA1, C5, CLIP1, CD2, RET, EPHA7, EBP, CALR, TERT, FLT4, BRIP1, FH, ECT2L, CBFA2T3, SGK1, NFIB, TFRC, MAX, ARC, CDKN1B, MAP2, DNM2, PTPRT, STIL, ESR1, NBEA, ETV6, WIF1, HLA-A, CASP8, PPP2R1A, AXIN1, ZNF384, SPECC1, EED, NUTM2A, POLQ, WRN, TPR, NUTM1, RPN1, SND1, CANT1, MB21D2, EGF, KMT2D, B2M, PBX1, PTPRB, JAK3, UBP1, STRN, PRKCB, IRF4, EP300, ASXL2, ATP2B3, TLX1, RALGDS, HSP90AB1, PCBP1, CP, MEN1, POLG, DROSHA, LPP, PRKACA, FBXW7, CACNA1D, CHST1, TNFAIP3, ZNF19, ARID1A, BUB1B, CS, RPL22, KTN1, CHEK2, CCNC, KNL1, HOXD1, KAT7, PDE4DIP, ZNF521, MYOD1, CEP89, RCE1, THRA, CD274, TF, SPOP, TRAF7, PHOX2B, DDX5, SPEN, PLAG1, GC, SEPTIN6, MN1, MSN, TFE3, CA2, MLLT11, COL1A1, TFEB, EXT2, TMEM127, SBDS, PRKAR1A, SMARCB1, MYO5A, MTA1, PIK3CB, CHD7, OMD, ABI1, MLLT1, GNAS, F12, AK2, PTPN1, KRAS, CRLF2, CD28, ELL, S100A7, SP1, BCORL1, PER1, RHOA, LMO1, SMARCE1, FAT1, HOXD11, MUTYH, TH, RAD51, KMT2A, BCL9L, NTRK1, AK3, DDX6, PRPF4, CD79A, RIN2, REL, PRDM2, BCL11B, PABPC1, DEK, BRD3, STAG2, VTI1A, AK1, TENT5C, KCNJ5, FANCE, RNF4, EIF3E, FANCC, TNFRSF17, CNBD1, VAV1, HNF1A, STAG1, FNBP1, AXIN2, KDR, SRC, AKT3, BUB1, FGFR1, NONO, SMAD4, BCL2, CR1, TCF12, NCOA4, TP53, FAS, PC, RPL5, BRAF, RUNX1T1, PALB2, APOBEC3B, FUS, COA1, PTPRC, BIRC3, ERCC5, MALT1, CXCR4, PCM1, PHF6, EZR, CDK1, ERCC4, RUNX1, KMT2C, PTPN13, APOB, NT5C2, AKT2, SMARCD1, PSD, KDM6A, ZFHX3, JAK1, ZBTB16, DDX3X, TBXT, CDKN2A, RHO, PTK6, MYH1, ATM, NT5C, MMUT, BCL2L12, LIFR, TPM3, MYD88, POLD1, BCL9, KLF4, FIBP, CHST11, ABL1, FLCN, CDK4, MAFB, KLK2, TBL1X, ASPSCR1, BTK, NCKIPSD, BCR, STAT6, MAPK1, RECQL4, ELN, HIP1, AMER1, NOTCH1, MYCL, FAM131B, NDRG1, WT1, C3, PDC, CDH17, GNAQ, KIF5B, KAT6B, ERBB3, RCC2, FOXO1, RSPO2, CD79B, COA4, CCNB1, CD209, SH2B3, OTC, CDC6, AFDN, TBX3, CD74, EXT1, PTCH1, HRAS, BCOR, COL2A1, DRG1, ATF1, MSI2, ARHGEF1, HOXC11, RHOH, TP63, ETV5, WWP2, EML4, ARHGAP26, FAH, NBN, HMGA2, SLC34A2, DCTN1, RAD51B, BLM, MYCN, FANCG, ID3, ARAF, ROBO2, BARD1, AKT1, RSF1, F5, H3-3B, SMAD3, DCC, PDE4D, SLC45A3, MAF, TAT, PAX7, CDH1, KDM5C, AFF1, AMT, GATA1, CUX1, FAT3, PMS2, PRRX1, NPM1, EPS15, PTPRK, SDHAF2, ARHGAP5, ALDH2, CDC73, MUC16, STAT3, ZCCHC8, MITF, ERG, TBP, SFRP4, HSP90AA1, GATA3, C2, MYC, NF1, SETD2, CYSLTR2, CNTNAP2, LMO2, GATA2, NCOA2, CBLB, MLH1, EZH2, RLF, F3, ALB, AKAP9, HOXA9, MGA, TAF1, RGS7, MLLT6, KNSTRN, RNF213, BCL3, EIF4A2, HOXA11, CA1, CAMTA1, BCL7A, PPARG, SMO, AFF4, ITK, TOP1, RAD21, SETBP1, SKI, BRD4, LRIG3, LZTR1, NR4A3, FANCF, DCAF12, NCOR2, CCR7, PMS1, ACSL3, CTCF, CBL, ELK4, ARID2, LARP4, ZNF331, TGFBR2, TSC2, HR, IK, NSD2, TNK1, FKBP9, ETV1, NKX2-1, CDX2, ERCC2, MDM2, FCGR2B, MAP2K1, NFE2, POU5F1, RGPD3, LCP1, CREBBP, HIC2, SDHB, MYB, BMP5, ERBB4, TG, HOXC13, CBLC, GOPC, ID1, BTG1
Column: 41525_2021_229_MOESM2_ESM.xlsx-Supplementary_Data_1k-Unnamed_6
Caption: Table **1**  Supplementary Data 1

Genes (785): MET, POT1, MYH9, FGFR4, RNF213, PTPN1, EPS15, CHD4, ALB, MYOD1, CCNC, PIK3R1, CREB1, EIF1, LPP, HMGA1, AK1, KCNJ5, CHST1, PCM1, TCF7L2, ZMYM3, NUP98, PRCC, PRKAR1A, ITK, TMPRSS2, ARID1A, COL1A1, S100A7, PPM1D, PAX8, BCORL1, MUC1, PSD, HOXD13, NAB2, NCKIPSD, NRG1, KMT2C, PRPF4, HOXA1, ARNT, CDH17, QKI, PBRM1, CANT1, DDB2, CDKN1B, LIF, FANCA, TAT, ZEB1, STK11, RIN2, FLI1, CRTC1, MB, IKBKB, MTA1, NFKBIE, ERBB4, ZNF3, LZTR1, ASXL1, VAV1, SPECC1, HLA-A, SYK, SS18L1, SLC45A3, ARHGEF12, RUNX1, EED, NIN, ID2, TPM4, PMS1, STAG2, AFF4, RPN1, HEY1, PAX7, ZBTB16, ASPSCR1, RP1, COL3A1, POLE, NOTCH1, NUTM2B, RAD21, AKT3, FBXO11, NF1, ALK, NT5C, BARD1, FLNA, JAK2, ERBB3, IL6ST, THRA, ETNK1, FSTL3, FAS, A1CF, CD79B, GNAQ, TP63, SUFU, CARD11, STRN, ACSL3, CD28, CTNND1, HR, PSIP1, YWHAE, GLI1, CBL, SALL4, MTOR, LRP1B, NPM1, PTPN6, ABL1, IKZF1, SEPTIN6, KTN1, PLAG1, MED12, ELF4, PTPRK, MSH2, RDM1, FUBP1, H3-3B, CD2, PIK3CA, PICALM, BCL10, XPA, TNFRSF17, GNA11, IL21, SEPTIN5, DROSHA, NDRG1, F12, CCNB1IP1, MDM4, ZNF331, SP1, PDCD1LG2, PTPRB, BCL11B, KEAP1, ABI1, PRDM1, ATP1A1, IL2, IDH1, TAF15, MAP3K1, MLLT1, TRIM27, COA1, TCP1, BRCA2, CDKN1A, ZCCHC8, SFRP4, ARHGAP26, CDH11, ECT2L, BIRC6, SETD2, DDR2, BRAF, RHOA, DCD, PTPN11, PBX1, LASP1, H3-3A, CACNA1D, SDC4, WRN, EGF, WAS, PPP6C, PRKCB, HNRNPA2B1, NSD1, MYD88, SMARCE1, KDR, CLP1, LARP4B, C6, SGK1, MN1, RECQL4, PARG, PREX2, PIK3CB, PAX3, STAT5B, MEN1, AKT1, VHL, IL6, TAL1, TRIM2, ARHGEF1, PMS2, POU2AF1, MSN, RLF, FLT4, ELL, MYH1, UBR5, BRD4, TNN, EWSR1, BCL3, DNMT3A, STAT6, TCF7, BCOR, POLG, RCC2, DCC, IL7, MAP2K2, CARS1, BCL9, KLF4, PDC, TOP1, ERBB2, BCLAF1, ARAF, RD3, KIF5B, MALT1, PAFAH1B2, IDH2, FBL, LSM14A, HOOK3, ID3, CIITA, GRIN2A, GMPS, AMT, FANCG, YOD1, MAL, ZNF429, RSF1, AXIN1, CIC, ACVR2A, MAP2K4, TSHR, MUC16, CDH1, LMO2, CD74, PLCG1, AFDN, LYL1, NSD3, NT5C2, KDM5A, CP, OXR1, ACSL6, HRAS, MAML2, PALB2, AFF1, LEF1, NUTM1, ELK4, TRIM24, NBEA, FAH, MPL, CNTRL, FUS, ATM, TG, USP6, CEP43, MTCP1, TNFAIP3, AKAP9, BRD3, WNK2, SRSF3, B2M, DDX5, TFPT, MED1, EPHA3, GOPC, SMC1A, CNTNAP2, TNF, CEP89, WT1, CD79A, DGCR8, CCNB1, CREB3L1, FOXO1, CBLB, STAT3, ZNF2, CCND2, TNK1, CYLD, COA4, BMP5, PTEN, NCOA4, CHCHD7, PC, MYB, RBM15, CCNE1, TRAF7, PDE4D, RAD51, RPL5, RNF2, XPC, CTNNA2, RNF4, ZNF479, TLX1, BMPR1A, WDCP, TBL1XR1, PIM1, NTHL1, ERCC5, EPAS1, DDX10, ABL2, CREB3L2, DCTN1, ZNF521, NFE2, ETV6, FES, PABPC1, GATA1, TNFRSF14, EGFR, CDH10, CNBP, KMT2D, GK, ERCC4, CA4, SI, RALGDS, ZNRF3, MRTFA, SHTN1, EIF4A2, DDIT3, XPO1, PRDM2, PRPF40B, CDK1, KLF6, FGFR3, CNBD1, HOXA9, TET1, SMARCD1, KMT2A, NCOA1, AK3, KAT6A, SRC, TBX3, HSP90AA1, SSX1, FH, COX6C, EIF1AX, ALDH2, MLLT3, SDHAF2, BCL7A, LRP1, TGFBR2, CD209, C5, DDX1, RGPD3, MECOM, PRKACA, CHIC2, PTPRC, GNAS, CHD2, EXT1, HLF, KAT6B, HSP90AB1, JAZF1, KIAA1549, TET2, NCOR2, FBLN2, DNAJB1, CR1, SMAD4, STAG1, FNBP1, TMEM127, CD274, LAT, ETV1, RARA, RAD51B, EBF1, FANCD2, CBLC, CBFB, PAX5, CSF3, DUX4, ITGAV, FAT3, HIF1A, SF1, P2RY8, POLD1, C3, CDC7, PML, F7, PPARG, HIP1, MLLT6, CRTC3, CDK4, CAMTA1, CNOT3, ELF3, MAP3K13, GPHN, CALR, MGA, BCL11A, SDHB, SETBP1, EIF3E, SMARCA4, MDM2, CSF1, NUP214, NR4A3, NACA, WWP2, EML4, LMNA, LCK, SND1, RPL10, NFATC2, CSF1R, RAP1GDS1, SH3GL1, CCR7, PTPRT, TPR, TFEB, ATF1, LCP1, MYH11, ELN, GAS7, ETV5, TCL1A, MLH1, ROBO2, DDX3X, NFKB2, MAP2, BCL2L1, SMAD2, PDGFB, PRDM16, FGFR1, GPC3, SP8, ARID2, FST, SDHA, TRIM33, MAPK1, CSMD3, LARP4, MB21D2, CRNKL1, ATIC, CDK6, CASP8, CTNNB1, CDC73, RGS7, TF, ISX, F3, EXT2, NRAS, NBN, PRRX1, RSPO3, RAF1, NF2, SEPTIN9, FGFR2, ESR1, ZFHX3, MMUT, CYP2C8, ACVR1, NTRK3, MITF, EP300, NUMA1, NTRK1, CREB3, TH, IST1, MSH6, MLF1, TP53, TCEA1, SKI, HNF1A, PDCD1, TERT, KDSR, BUB1B, SMO, SMAD3, AFF3, STIL, AIP, CA2, FLCN, AR, LRIG3, ETV4, APOB, IL7R, USP8, ZNF384, DDX6, CTCF, CUL3, GOLGA5, CXCR4, AXIN2, TBXT, CLIP1, ASXL2, DNM2, SFPQ, GATA2, SPEN, CCND1, RAC1, BUB1, CLTCL1, FCRL4, RB1, KAT7, GC, CLTC, PTPN13, KRAS, MYC, CDX2, RMI2, MUC4, CDKN2C, APC, TRRAP, TRIM3, FAM131B, TNC, DCAF12, ARID1B, TCF3, NFIB, RNF43, TK1, CER1, MAP2K1, FANCC, CUX1, FOXO3, DRG1, SH2B3, RABEP1, ECT2, UBP1, RSPO2, FOXP1, POU5F1, IRF4, RCE1, SLC34A2, SIRPA, BCL2L12, MAX, BCL6, ERCC3, CCND3, PER1, EZR, BCL2, CD27, KIT, CREBBP, REL, CHEK2, SMARCB1, EPHA7, TBP, CS, NFE2L2, C7, TFG, SRGAP3, PPFIBP1, CTNND2, TEC, ERC1, ZRSR2, WIF1, OTC, RAN, BCR, CRLF2, IL21R, RUNX1T1, HMGA2, GATA3, FAM135B, ATP2B3, RANBP2, TAF1, SBDS, BRCA1, HMGN2, MT2A, RPL22, EBP, F5, CSF3R, NUTM2A, PTK6, DEK, TPM3, VTI1A, MT3, KDM5C, TSC1, CHST11, F2, PWWP2A, WWTR1, RHO, FAT4, MLLT10, FAT1, MNX1, ARHGAP5, KNL1, BLM, ERCC2, ZNF19, CDK12, NONO, KLK2, PF4, CHD7, LSM1, PHOX2B, PTCH1, PPP2R1A, BIRC3, NOTCH2, ATR, FBXW7, FCGR2B, FIP1L1, KNSTRN, PDGFRB, CDC6, JAK3, HERPUD1, MYO5A, HOXC13, SET, TBL1X, POLQ, CBFA2T3, KL, FHIT, RET, FOXR1, ROS1, AKT2, COL2A1, FOXO4, TRIP11, NCOA2, BCL9L, DAXX, KDM6A, FIBP, FOXA1, IK, CDKN2A, LIFR, RECQL, BRIP1, LMO1, AK2, MUTYH, THRAP3, PDGFRA, SF3B1, ANK1, FKBP9, EZH2, SS18, LHFPL6, SPOP, ACKR3, SUZ12, CCDC6, PHF6, RBM10, ID1, TFRC, FANCE, BTK, PDE4DIP, APOBEC3B, BAP1, ERG, SDHD, TFE3, CD7, NSD2, JAK1, DCT, MSI2, UTY, SSX2, U2AF1, NCOR1, CA1, GRM3, FLT3, TCF12, DICER1, SDHC, ATRX, TSC2
Column: 41525_2021_229_MOESM2_ESM.xlsx-Supplementary_Data_1k-Unnamed_9
Caption: Table **1**  Supplementary Data 1

Genes (688): KEAP1, DCC, MED12, CIITA, MLLT11, TH, FHIT, SOX2, ACKR3, NF1, PRDM2, CCNB1IP1, NUTM2A, RNF2, MYOD1, PRF1, MUC16, PAX3, BCL2, PC, FBL, PML, PTEN, TG, RAN, EIF3E, LHFPL6, ERBB3, FOXO3, SLC45A3, FOXL2, ATP2B3, PTPRC, ASPSCR1, DDIT3, TENT5C, KIAA1549, TRAF7, TNFRSF14, ITK, ERC1, PRDM1, LMNA, ERCC5, F5, CCND1, DCAF12, TPR, ERCC2, CBL, CALR, SF3B1, B2M, CHST11, AK3, ZNF521, CD79B, CDH10, CTNNA2, KLF6, SEPTIN6, RAC1, PRDM16, LRP1, F3, VHL, LARP4B, CUX1, TF, EP300, CCDC6, BMP5, ID3, CREBBP, DEK, KRAS, RHO, CR1, MLLT6, ACSL3, CYP2C8, XPO1, DNM2, NT5C, BIRC3, PPP2R1A, CD27, HOXA13, LMO2, KDM6A, AKT2, ELN, SPOP, NUTM2B, ZNF429, ETV5, LPP, BRAF, AMER1, ACSL6, CBLC, DRG1, IL2, RANBP2, NFE2, FUS, MB, DGCR8, C7, CCR4, TSC2, GAS7, CDKN1A, ALK, KIT, SDHD, ZEB1, KDR, DCAF12L2, ASXL1, KDM5A, RHOA, CRTC1, NKX2-1, HOXA1, MSN, DDX6, CLIP1, HOXA11, TFG, ARC, HOXA9, CDK6, RDM1, MYB, HR, PRKAR1A, ERCC3, PTPRT, FANCG, TMPRSS2, AXIN2, CHD7, TRIM27, SRC, AXIN1, AIP, COA4, RSF1, PAX7, EIF4A2, SALL4, EIF1, RAP1GDS1, ERBB4, ABI1, EXT1, PRPF4, HMGN2, MLLT1, ARHGAP26, MAP2K4, MYH9, KAT6B, PDCD1LG2, UBR5, NCOA1, PDCD1, MDM2, TNF, LASP1, KMT2A, OMD, CSF1R, MLLT10, MYCL, STAT3, PABPC1, CBFB, ELF3, ZNF3, GK, C6, LIFR, NFATC2, RNF4, PLAG1, AK2, GPHN, DCTN1, BCL9L, RGS7, APC, PSD, CXCR4, MEN1, SMAD4, MLF1, BTK, TBL1X, AFF1, POLE, ALB, RGPD3, MED1, XPA, NOTCH1, F2, MT3, SFPQ, MAP2, APOBEC3B, MLH1, SMARCB1, FOXA1, HOXD13, STAT5B, BCR, KAT7, CARD11, MSH2, RPL5, CDH1, C3, AKAP9, HOOK3, ARNT, RSPO2, JUN, TAT, CTNND2, RUNX1, HNF1A, DCT, TFE3, RB1, ID1, COL1A1, EWSR1, TEC, C2, KMT2C, LMO1, SP8, CD209, ATRX, ISX, DDX5, MGA, ID2, LEF1, BUB1, PLCG1, KLK2, APOB, PCM1, SUFU, CBLB, RECQL4, RNF43, SP1, LCP1, PPP6C, TRRAP, MUC4, CHD2, IRF4, COL3A1, SMO, CUL3, PTPN13, KNL1, EZR, FAS, MN1, SHTN1, NOTCH2, FST, FAH, RHOH, FGFR4, FEV, SND1, FKBP9, TRIM33, CCNC, BRD3, SEPTIN9, FUBP1, ARID2, LZTR1, HOXC11, HSP90AB1, TGFBR2, ZNF384, FNBP1, GNA11, SMAD2, PDGFRA, WT1, TNFRSF17, STAG1, RARA, NUTM1, BARD1, HLA-A, PTPRK, TAL1, MT2A, NBN, PTPRB, MALT1, RALGDS, GNAS, NSD1, TET1, ETV6, ERBB2, GOPC, SETD2, PSIP1, NCOR2, MET, EBP, FANCF, TPM4, FANCC, TERT, NR4A3, AKT1, CANT1, KDM5C, CDKN2C, ARID1B, SKI, TP53, CCNE1, MYC, TCEA1, BCL7A, RNF213, ZNF331, HNRNPA2B1, ABL2, BRIP1, POU5F1, ROS1, FOXP1, PARG, FLCN, TRIM24, PPARG, PIK3R1, EBF1, SMARCD1, MDM4, EPHA3, AMT, PDGFRB, NPM1, CBFA2T3, CCND2, SH3GL1, F12, CCR7, LARP4, FLT4, EN1, RIN2, MITF, NONO, ARHGEF12, SF1, HIP1, RPL10, CHIC2, CREB3, FGFR1, CCND3, AFF3, KAT6A, CTCF, DCD, BCL9, SS18, ZMYM3, CD79A, RET, EED, ETV1, PTPN1, SRSF3, PDE4D, PHF6, BCL2L12, CDX2, MAF, PBX1, IKBKB, TFPT, SYK, SMC1A, BCL3, DICER1, IST1, EPS15, DNAJB1, PDE4DIP, MRTFA, MAP3K1, CHCHD7, CNBD1, PALB2, GMPS, CA2, CNTNAP2, USP8, KNSTRN, CER1, PMS2, CDH11, SDHAF2, BCORL1, CD7, STAT6, CDH17, CHD4, SI, TMEM127, DDR2, THRA, LSM1, BRD4, DNMT3A, IL7R, NUP214, KDSR, COL2A1, ANK1, COA1, SLC34A2, FGFR2, PPFIBP1, CSMD3, KLF4, IL21, KTN1, CEP89, FANCA, MB21D2, CTNNB1, CHST1, PDGFB, MAL, PIK3CA, RAD51B, ELF4, SSX1, ROBO2, PREX2, FAM47C, PAX5, NRAS, DDX3X, GATA2, OXR1, PRRX1, AR, TSHR, BCL10, GC, TBXT, FCRL4, DROSHA, MLLT3, H3-3B, BCOR, HMGA1, TNFAIP3, WWTR1, BMPR1A, TCF7L2, H4C9, IRS4, ZNRF3, CLTC, BCL11B, IL6, ETNK1, GRIN2A, TLX1, CRTC3, S100A7, NF2, MAX, GATA3, HRAS, RPN1, JAZF1, TCF3, PRKCB, TNC, BUB1B, USP6, PTCH1, FAM131B, RCC2, HERPUD1, NTRK3, POLQ, TRIM3, IKZF1, SRGAP3, GPC3, HOXD11, TCP1, HMGA2, TSC1, SMAD3, ACVR2A, TCF7, SDHB, SFRP4, WDCP, CDKN2A, EXT2, CCNB1, FEN1, SDC4, WAS, OTC, CNOT3, JAK2, RMI2, SS18L1, ATP1A1, TFRC, FAT3, PTPN6, FAM135B, EIF1AX, POU2AF1, CREB3L1, ERCC4, LIF, BRCA1, CARS1, TNN, HIF1A, TK1, EGF, A1CF, MYCN, ELL, EGFR, NFKB2, CNTRL, CD274, PICALM, CREB3L2, TRIM2, ZFHX3, TCF12, ABL1, RSPO3, MAPK1, BAP1, PDC, QKI, UBP1, MMUT, DDX10, MAP3K13, BCLAF1, DAXX, CTNND1, FOXO4, EPAS1, RUNX1T1, BCL2L1, SET, SMARCE1, TBP, JAK3, FGFR3, CYLD, HOXD1, ITGAV, CREB1, MECOM, ESR1, STAG2, SBDS, RBM10, BRCA2, CSF3R, AFF4, CDKN1B, WNK2, PER1, CACNA1D, PHOX2B, YOD1, HIC2, AKT3, TAL2, MAP2K1, PAX8, PIM1, TAF15, LRP1B, TBL1XR1, CDC6, NFKBIE, EML4, FOXO1, MYO5A, XPC, ATR, LAT, IL7, CYSLTR2, SIRPA, FLI1, GNAQ, GRM3, RAD21, ARID1A, SGK1, CAMTA1, FAT1, VTI1A, MSH6, NBEA, PRCC, CDC73, TCL1A, CEP43, ZCCHC8, EPHA7, IL21R, TBX3, ZBTB16, EZH2, CNBP, WWP2, OLIG2, MNX1, SDHA, FCGR2B, CP, ASXL2, BIRC6, STRN, FBLN2, HOXC13, ARHGAP5, TP63, HLF, TLX3, TPM3, TFEB, HEY1, BCL11A, MAFB, CD2, LSM14A, ZNF2, MYD88, NFIB, KMT2D, NUMA1, ACVR1, BTG1, YWHAE, P2RY8, SPEN, PCBP1, AK1, DDX1, CD28, CSF1, TOP1, FANCD2, KIF5B, FBXW7, SDHC, IK
Column: 41525_2021_229_MOESM2_ESM.xlsx-Supplementary_Data_1k-Unnamed_12
Caption: Table **1**  Supplementary Data 1

Genes (414): NFATC2, SOCS1, FEV, CCND2, CSF1, FGFR4, ARNT, BCL11A, ZNF331, HIP1, ELF3, PC, EZR, ZNF429, BRAF, KDM5A, CEP43, ARHGEF1, SRGAP3, ZNF19, LIFR, BCL7A, AK2, SFPQ, ARC, RD3, TPR, RAD21, DCAF12L2, TCP1, CLTC, ID1, POLD1, PRDM16, MSN, TNN, FSTL3, CA4, BCL2, LARP4B, PCM1, POU5F1, PAX8, PBX1, CHEK2, FAH, MAP3K1, NCOR1, APOBEC3B, COL2A1, HLF, FANCC, RGPD3, SP6, CDH11, MUTYH, MAP2K4, ETNK1, PICALM, HSP90AB1, STAG2, TRIM2, FST, AK3, PMS2, MT2A, SP9, ARHGAP26, CNTNAP2, FOXR1, DCD, NRG1, FOXO4, CD209, PDGFB, MSI2, CRTC3, CD27, TRAF7, CTNNA2, TERT, ZNRF3, CEP89, MT3, USP8, CDKN1A, MAF, B2M, CYP2C8, BTK, RHOH, FGFR1, FAT3, TFEB, PPFIBP1, PTPRB, CD79B, TBX3, NR4A3, MDM2, ERG, USP6, RUNX1, DDX1, NUP98, FCGR2B, LSM14A, A1CF, NCOR2, CNOT3, PTK6, KAT6A, MECOM, VAV1, SGK1, BUB1, CCND1, MAPK1, CARS1, P2RY8, HOXA13, CDKN1B, IK, KRAS, ATP1A1, F5, TAF1, COL1A1, ANK1, SI, NOTCH2, NIN, RHO, PLCG1, CAMTA1, CDK1, JAK2, CRTC1, BCL2L1, TCL1A, HOXA11, XPA, RALGDS, RGS7, ZNF3, BCR, OLIG2, HOXD11, TPM4, STIL, WWTR1, F2, F7, SKI, CDK4, DDX10, NPM1, ISX, SND1, DROSHA, S100A7, EML4, FLI1, TEC, TG, KMT2C, CARD11, FGFR2, HRAS, CCR7, PIM1, NFE2L2, SPECC1, PPP2R1A, MSH6, MAP2, RCC2, EIF3E, NBEA, MUC16, PAFAH1B2, FLT4, ERCC5, H3C2, KNL1, PRPF40B, ERCC4, CUX1, RMI2, FAM47C, CD2, PRDM2, CDKN2A, CALR, BCL10, AXIN1, MB21D2, CLIP1, ABI1, NF1, EGFR, PTPN6, BRCA1, ATP2B3, SYK, SIRPA, PIK3CB, CSMD3, PRF1, SLC34A2, HSP90AA1, DCAF12, ASXL2, C3, CSF3R, SDHC, SFRP4, RET, COA1, TH, PHOX2B, BCL11B, DDR2, KDM6A, SUZ12, OXR1, AK1, YOD1, COL3A1, AKT3, BRD3, CHST1, ALK, ZNF521, EPAS1, ATIC, POT1, CASP8, H3-3B, MSH2, UBP1, THRAP3, FAM131B, PDCD1, IL21, HNRNPA2B1, IL6ST, HOXD13, CTNNB1, CHD4, CD74, RPL10, DDX5, MITF, MYH1, ZBTB16, NUP214, IKZF1, FLCN, MED1, AFDN, GOLGA5, KMT2D, LZTR1, MUC4, MYO5A, POLQ, IL6, GATA1, PPP6C, CSF3, PAX3, ERCC2, DDX6, FAM135B, CUL3, PDE4D, RLF, SF3B1, SP1, NSD1, MB, GATA3, EXT1, C5, LARP4, KL, MLF1, PDCD1LG2, LMO1, PER1, MLLT6, TFRC, STK11, SEPTIN6, TNFRSF14, TAL1, TPM3, MUC1, RDM1, LCP1, NCKIPSD, CDK12, PRPF4, TP63, CER1, MN1, CBLC, VTI1A, AFF3, WNK2, ROS1, NTRK1, DNAJB1, ZMYM3, C6, SP8, GAS7, ETV1, NACA, MAX, CDC7, SMAD3, PPARG, RAN, MYCL, NKX2-1, ALB, IL7R, CLP1, FAT4, STRN, ITGAV, KAT6B, HLA-A, KCNJ5, EBF1, PBRM1, IL2, ZNF479, RP1, EXT2, CR1, EIF4A2, KMT2A, CBFA2T3, SPOP, LRP1, RSPO2, FUS, LAT, SRC, GRIN2A, BCL6, F3, CEBPA, HOXA1, SDC4, NUTM1, CDC73, WIF1, CDK6, CRLF2, WWP2, FANCD2, RIN2, TF, FANCE, MALT1, ZNF384, CIC, SHTN1, BCL3, DAXX, CIITA, DRG1, GPHN, ATR, SSX1, SUFU, DNMT3A, ETV5, ZCCHC8, CCNC, ZBTB1, CD28, ID2, PABPC1, LIF, KLK2, TNF, NUTM2A, FBL, FOXA1, DUX4, ARHGEF12, JUN, WT1, CNBD1, ELL, LMNA, MPL, ACSL6, PAX7, TBXT, LMO2, SS18L1, DNM2, PTPRK, ACVR1, CNTRL, MYH11, NONO, NCOA4
Column: 41525_2021_229_MOESM2_ESM.xlsx-Supplementary_Data_1k-Unnamed_15
Caption: Table **1**  Supplementary Data 1

Paper: PMC8361094 (part 11 of 21)
